Paper: PMC8326752
Gene lists read by software from the paper's tables and supplementary files (Rummagene). Names were converted to human gene symbols, whatever the organism studied; row order is not kept.

Column: Data_Sheet_7.XLSX-Fig_7B-Unnamed_1
Caption: Click here for additional data file
Genes (56): COPS5, EXOC1, SAAL1, DOLK, TNPO2, XPO4, ATM, TNPO1, SPOP, COG2, CUL3, CDK5RAP3, NUP85, STAG1, EXOC7, CD80, CIT, FAM114A2, THADA, HEATR1, TNPO3, XPO6, SLC7A3, COG3, TTI1, BTRC, COG5, INTS2, MTOR, NF1, SLC39A11, RINT1, HIP1R, COG4, CUL1, CMTM6, COG7, COG1, KIF14, USP22, XPO7, UTP20, IPO7, COG8, GCN1, ATR, PI4KA, VAC14, GSK3B, PDS5B, USP9X, MINPP1, PTPN11, PDCD1, CIP2A, TMEM160
